Paper: PMC5738267
Gene lists read by software from the paper's tables and supplementary files (Rummagene). Names were converted to human gene symbols, whatever the organism studied; row order is not kept.

Column: v1.xml-Table_1-Unnamed_0
Genes (18): NOD2, AIM2, NLRP4, NAIP, IFI16, NLRC4, NLRX1, TLR7, TLR3, IFIH1, STING1, NLRC5, NLRP3, TLR4, TLR5, TLR9, NLRP1, TLR8
